Gene lists read by software from the paper's tables and supplementary files (Rummagene). Names were converted to human gene symbols, whatever the organism studied; row order is not kept.

Genes (19): ABCG8 SLC11A2 SLC15A1 SLC28A1 SLC28A2 SLC28A3 SLC29A1 SLC2A2 SLC2A5 SLC31A1 SLC39A4 SLC3A1 SLC3A2 SLC5A1 SLC6A14 SLC7A1 SLC7A6 SLC7A7 TRPV6
Column: 2049-1891-4-49.nxml--Unnamed_0; 2049-1891-4-49.nxml--Traits
Caption: terms of difference between means in Table 1 or correlations in Tables 2 and **3**  Correlation of expression of genes involved in nutrient transporters in the duodenum and production efficiency variablesNucleoside transportersSLC28A1SLC28A2SLC28A3SLC29A1Amino acid transportersSLC3A1SLC3A2SLC6A14SLC7A1SLC7A6SLC7A7SLC15A1Sugar transportersSLC2A2SLC2A5SLC5A1Lipid transportersABCG8Mineral transportersSLC11A2SLC31A1SLC39A4TRPV6

Paper: PMC3881024
